Gene lists read by software from the paper's tables and supplementary files (Rummagene). Names were converted to human gene symbols, whatever the organism studied; row order is not kept.

Genes (5): CYP2C9, CYP2D6, CYP2C8, CYP1A2, CYP2C19
Column: v1.xml-Table_1-CYP450s

Paper: PMC7902086
